Gene lists read by software from the paper's tables and supplementary files (Rummagene). Names were converted to human gene symbols, whatever the organism studied; row order is not kept.

Genes (5): CRP, ENO2, IL6, SERPINB3, WFDC2
Column: ijgm-18-4671.nxml-Table_2-Projects

Genes (6): CRP, ENO2, IL6, PAEP, SERPINB3, WFDC2
Column: ijgm-18-4671.nxml-Table_3-Independent_Variable

Paper: PMC12397504
